Paper: PMC9804738
Source: Rummagene, which extracts columns of genes from supplementary tables. Genes are given as human symbols even where the study used another organism, and not in the table's order.

Column: NPH-236-974-s005.xlsx-770CU_single_condition-Chr; NPH-236-974-s005.xlsx-0CU_vs_475CU_0CU-Unnamed_1; NPH-236-974-s005.xlsx-0CU_vs_475CU_475-Unnamed_1; NPH-236-974-s005.xlsx-475CU_vs_770CU_475-Unnamed_1; NPH-236-974-s005.xlsx-475CU_vs_770CU_770CU-Unnamed_1; and 9 more
Caption: 1000 bp from TSS for H3K4me3 and in the gene body for H3K27me3 (Datasets **[Link]**)  Dataset S4 List of peaks in each single condition and in pairwise comparisons for H3K4me3  Click here for additional data file
Genes (6): BAG6, C6orf47, CLIC1, GPANK1, MSH5, PRB3
